Paper: PMC8101246
Gene lists read by software from the paper's tables and supplementary files (Rummagene). Names were converted to human gene symbols, whatever the organism studied; row order is not kept.

Column: 41016_2021_241_MOESM2_ESM.xlsx-A_both_identified_proteins-Unnamed_2; 41016_2021_241_MOESM2_ESM.xlsx-B_Quantified_proteins-Unnamed_1
Caption: The inter-individual CVs of 95% identifications in the frontal/temporal cortex samples were lower than **2**  Additional file 2: Supplemental Table 2. Protein identification and quantification data in both frontal and temporal lobe. A. Protein identification and quantification data in both frontal and temporal lobe. B. Quantified proteins with calculation of p-value and fold change. C. Unchanged proteins. D. Differentially expressed proteins. E. up-regulated and down-regulated proteins
Genes (1696): A1BG A2M AAK1 AARS1 ABAT ABHD16A ABLIM1 ABLIM2 ABR ACAA1 ACAA2 ACACA ACAD8 ACAD9 ACADSB ACADVL ACAN ACAT1 ACAT2 ACLY ACO2 ACOT1 ACOT13 ACOT7 ACOT9 ACP1 ACSL4 ACSL6 ACSS1 ACTG1 ACTN1 ACTR1A ACTR2 ACTR3 ACTR3B ADAM10 ADAM11 ADAM22 ADAM23 ADAR ADD1 ADD2 ADD3 ADGRL3 ADH5 AFG3L2 AGAP2 AGAP3 AGK AGL AGPAT3 AGRN AGT AHCY AHCYL1 AHNAK AHSA1 AHSG AIFM1 AIP AK1 AK3 AK4 AK5 AKAP12 AKAP5 AKR1A1 AKR1B1 AKR7A2 ALAD ALB ALCAM ALDH1L1 ALDH2 ALDH4A1 ALDH5A1 ALDH6A1 ALDH7A1 ALDH9A1 ALDOA ALDOC AMBP ANK1 ANK2 ANK3 ANKFY1 ANKMY2 ANKS1B ANLN ANO10 ANP32E ANXA1 ANXA11 ANXA2 ANXA3 ANXA5 ANXA6 ANXA7 AP1G1 AP1M1 AP2A1 AP2A2 AP2B1 AP2M1 AP2S1 AP3B2 AP3D1 AP3M2 AP3S1 APEH APMAP APOA1 APOA2 APOA4 APOB APOC3 APOD APOE APOH APOL2 APOO APP APPL1 AQP1 AQP4 ARCN1 ARF3 ARF4 ARF5 ARF6 ARFGAP1 ARFIP2 ARHGAP1 ARHGAP26 ARHGAP44 ARHGDIA ARHGEF2 ARHGEF7 ARL15 ARL6IP1 ARL6IP5 ARL8A ARL8B ARMC1 ARMC10 ARPC1A ARPC2 ARPC4 ARPC5 ARPC5L ARRB1 ASAH1 ASRGL1 ASTN1 ATAD1 ATAD3A ATCAY ATG9A ATIC ATL1 ATL2 ATP1A1 ATP1B1 ATP1B2 ATP2A2 ATP2B1 ATP2B2 ATP2B4 ATP5F1A ATP5F1B ATP5F1C ATP5F1D ATP5F1E ATP5IF1 ATP5ME ATP5MG ATP5MK ATP5PB ATP5PD ATP5PF ATP5PO ATP6AP1 ATP6V0A1 ATP6V0D1 ATP6V1A ATP6V1B2 ATP6V1C1 ATP6V1D ATP6V1E1 ATP6V1F ATP6V1G2 ATP6V1H ATP8A1 ATP9A ATXN10 AUH AVL9 AZGP1 AZU1 BAG3 BAIAP2 BANF1 BASP1 BCAN BCAP31 BCAS1 BCAT1 BCKDHA BCKDHB BCKDK BDH1 BDH2 BIN1 BLVRA BLVRB BMERB1 BPGM BPNT1 BRK1 BSG BSN C1QB C1QBP C1QC C2CD2L C2CD5 C3 C4A C4BPA C9 CA1 CA2 CA4 CACNA1E CACNA2D1 CACNG3 CACYBP CADM1 CADM2 CADM3 CADM4 CADPS CALCOCO1 CALM1 CALR CALU CAMK1 CAMK1D CAMK2A CAMK2B CAMK2D CAMK4 CAMKK1 CAMKK2 CAMKV CAMSAP3 CAND1 CANX CAP1 CAP2 CAPG CAPN1 CAPN2 CAPNS1 CAPRIN1 CAPZA1 CAPZA2 CAPZB CARNS1 CARS1 CASK CASKIN1 CAT CAVIN1 CBR1 CCAR2 CCDC6 CCNY CCT2 CCT3 CCT4 CCT5 CCT6A CCT7 CCT8 CD200 CD44 CD47 CD59 CD81 CD9 CDC37 CDC42 CDC42BPB CDC50A CDH13 CDH2 CDIPT CDK5 CDK5RAP3 CDS2 CEND1 CEP170B CFB CFH CFL1 CFL2 CHCHD3 CHCHD6 CHL1 CHMP1A CHMP1B CHMP2A CHMP4B CHMP5 CHORDC1 CISD1 CISD2 CIT CKAP4 CKAP5 CKB CKMT1A CLASP2 CLDN11 CLIC4 CLIP2 CLSTN1 CLTA CLTB CLTC CLU CLVS2 CMAS CMPK1 CNDP2 CNP CNPY2 CNRIP1 CNTN1 CNTN2 CNTNAP1 CNTNAP2 COA3 COA6 COL4A1 COL4A2 COL6A1 COMT COPA COPB1 COPG1 COPS2 COPS3 COPS4 COPS5 COPS7A COPS8 COQ5 COQ9 CORO1A CORO1C CORO2B COTL1 COX4I1 COX5A COX5B COX6B1 COX6C COX7A2 COX7A2L COX7C COXFA4 CP CPE CPLX1 CPLX2 CPNE3 CPNE4 CPNE5 CPNE6 CPNE7 CRAT CRELD1 CRIP2 CRKL CRMP1 CRP CRTAC1 CRYAB CRYL1 CRYM CRYZ CS CSE1L CSNK2A1 CSNK2A2 CSNK2B CSPG5 CSRP1 CST3 CTBP1 CTNNA2 CTNNB1 CTNND1 CTNND2 CTSB CTSD CTSG CTTN CUL3 CUL5 CXADR CYB5A CYB5R1 CYB5R3 CYC1 CYFIP2 CYRIA CYRIB DAAM2 DAB2IP DARS1 DBN1 DBNL DBT DCLK1 DCLK2 DCTN1 DCTN2 DCTN3 DCTN4 DCTN6 DCUN1D1 DCXR DDAH1 DDAH2 DDB1 DDX1 DDX17 DDX39B DECR1 DEFA1 DGKB DGLUCY DHRS7 DHX30 DHX9 DIABLO DIP2B DIRAS1 DIRAS2 DKK3 DLAT DLD DLG1 DLG2 DLG4 DLGAP1 DLGAP3 DLST DMD DMTN DMXL2 DNAJA1 DNAJA2 DNAJA3 DNAJB2 DNAJB4 DNAJB6 DNAJC11 DNAJC6 DNM1 DNM1L DPP10 DPP6 DPYSL2 DPYSL3 DPYSL4 DPYSL5 DST DSTN DUSP3 DUT DYNC1H1 DYNC1I1 DYNC1I2 DYNC1LI1 DYNC1LI2 DYNLL1 DYNLL2 ECH1 ECHDC1 ECHS1 ECI2 EDC4 EEA1 EEF1A1 EEF1B2 EEF1D EEF1G EEF2 EFHD2 EFR3B EFTUD2 EHD3 EIF1AY EIF2S1 EIF2S2 EIF2S3 EIF3A EIF3B EIF3C EIF3E EIF3F EIF3I EIF3J EIF4A2 EIF5 EIF5A ELANE ELAVL1 ELMO1 ELOB ELOC EMC1 EML2 ENDOD1 ENO1 ENO2 ENO3 ENOPH1 ENPP6 EPB41L1 EPB41L2 EPB41L3 EPB42 EPDR1 EPHB2 EPHX1 EPN1 EPRS1 EPS15L1 ERC2 ERLIN2 ERMN ERP29 ERP44 ESD ESYT1 ESYT2 ETFA ETFB ETFDH EXOC4 EXOC5 EXOC8 EZR F2 FABP3 FABP5 FAHD2A FAM120A FAM177A1 FAM3C FARSA FARSB FASN FBXL16 FBXO2 FBXO41 FDPS FECH FERMT2 FGA FGB FGG FH FHL1 FIBP FKBP1A FKBP3 FKBP4 FKBP8 FLII FLNA FLOT1 FLOT2 FMNL2 FN1 FN3K FRRS1L FSCN1 FSD1 FTH1 FTL FUBP1 FXYD6 FXYD7 G6PD GABBR1 GABBR2 GABRA1 GABRB2 GABRG2 GAD2 GAK GANAB GAP43 GAPDH GARS1 GAS7 GATD3 GC GDA GDAP1 GDI1 GDI2 GDPD1 GET3 GFAP GGCT GGT5 GGT7 GIPC1 GIT1 GJA1 GLG1 GLIPR2 GLO1 GLOD4 GLRX3 GLRX5 GLS GLUD1 GLUL GMFB GNA13 GNAI1 GNAO1 GNAQ GNAS GNAZ GNB1 GNB5 GNG12 GNG2 GNG3 GNG4 GNG5 GNG7 GNL1 GOT1 GOT2 GPD1 GPD1L GPD2 GPHN GPI GPM6A GPM6B GPR158 GPR37L1 GPRC5B GPRIN1 GPX1 GPX4 GRB2 GRHPR GRIA2 GRIA3 GRIN1 GRIPAP1 GRK2 GRM2 GRM3 GRPEL1 GSK3A GSN GSR GSS GSTK1 GSTM3 GSTO1 GSTP1 GSTZ1 GUCY1A2 GUK1 H1-0 H1-4 H2AC6 H2AZ1 H2BC12L H2BC26 H3-3A H4C1 HACD3 HADH HADHA HADHB HAGH HAPLN1 HAPLN2 HBA1 HBB HBG2 HDAC11 HDGF HEBP1 HEPACAM HGS HIBADH HINT1 HINT2 HINT3 HIP1 HIP1R HK1 HMOX2 HNRNPA1 HNRNPA2B1 HNRNPA3 HNRNPC HNRNPD HNRNPH2 HNRNPH3 HNRNPK HNRNPL HNRNPM HNRNPR HNRNPU HNRNPUL2 HOMER1 HP HP1BP3 HPRT1 HPX HSBP1 HSD17B10 HSD17B11 HSD17B12 HSD17B4 HSDL2 HSP90AA1 HSP90B1 HSPA12A HSPA2 HSPA4 HSPA4L HSPA5 HSPA8 HSPA9 HSPB1 HSPD1 HSPE1 HSPG2 HSPH1 HTT HYCC2 HYOU1 IARS1 IARS2 ICAM5 IDH2 IDH3A IDH3B IDH3G IGBP1 IGSF21 IGSF8 IGSF9B ILF3 IMMT IMPA1 INA INF2 INPP4A IPO5 IQSEC1 IQSEC2 IRGQ ISCA2 ISCU IST1 ITFG1 ITGB1 ITGB8 ITIH1 ITIH2 ITIH4 ITPKA ITPR1 IVD JAM3 KARS1 KBTBD11 KCNA2 KCNAB2 KCNMA1 KCTD16 KCTD8 KGD4 KHSRP KIAA0513 KIAA1217 KIAA1549L KIF1A KIF21A KIF2A KIF5C KLC1 KLC2 KNG1 KPNB1 KRT1 KRT10 KRT9 KTN1 L1CAM LAMA2 LAMB2 LAMC1 LAMP1 LAMTOR2 LANCL1 LANCL2 LAP3 LARS1 LASP1 LBP LDHB LETM1 LGALS1 LGALS3BP LGI1 LGI3 LINGO1 LLGL1 LMNA LMNB1 LMNB2 LNPK LONP1 LRFN2 LRG1 LRP1 LRPAP1 LRPPRC LRRC40 LRRC47 LRRC57 LRSAM1 LSAMP LTA4H LTF LUC7L2 LY6H LYZ MACF1 MACROH2A1 MADD MAG MAOA MAOB MAP1A MAP1B MAP1LC3A MAP1S MAP2 MAP2K1 MAP3K5 MAP4 MAP6 MAPK1 MAPK8IP3 MAPRE1 MAPRE2 MAPRE3 MAPT MARCKS MARCKSL1 MARS1 MAT2A MATR3 MBLAC2 MBP MCAM MCCC2 MCU MDH1 MDH2 ME2 ME3 MECP2 MECR MFN2 MGST3 MICAL3 MLC1 MLEC MLF2 MMUT MOB4 MOBP MOG MPO MPP1 MPP2 MPST MRAS MRPL12 MSN MT-CO2 MT3 MTARC2 MTCH1 MTCH2 MTCL3 MTDH MTFR1L MTHFD1 MTMR1 MTPN MVP MYEF2 MYH14 MYH9 MYL12B MYL6 MYO18A MYO1D MYO5A MYO6 NADK2 NAGK NAMPT NAP1L1 NAP1L4 NAP1L5 NAPA NAPB NAPG NAXE NBEA NCALD NCAM1 NCAM2 NCAN NCDN NCEH1 NCKAP1 NCKIPSD NDRG1 NDRG2 NDRG3 NDRG4 NDUFA10 NDUFA11 NDUFA12 NDUFA13 NDUFA2 NDUFA5 NDUFA6 NDUFA7 NDUFA8 NDUFA9 NDUFB10 NDUFB11 NDUFB3 NDUFB4 NDUFB5 NDUFB6 NDUFB7 NDUFB8 NDUFB9 NDUFC2 NDUFS1 NDUFS2 NDUFS3 NDUFS4 NDUFS5 NDUFS6 NDUFS7 NDUFS8 NDUFV1 NDUFV2 NECAB2 NECAP1 NEFL NEFM NEGR1 NF1 NFASC NFS1 NHERF1 NID1 NID2 NIPSNAP1 NIPSNAP2 NIT2 NME1 NME3 NNT NONO NPEPPS NPM1 NPTN NPTX1 NPTX2 NPTXR NRCAM NRGN NRN1 NRXN1 NRXN3 NSDHL NSF NSFL1C NTM NUBPL NUCB1 NUCLEOLIN NUDT2 NUDT3 NUMA1 NUMBL NUTF2 OAT OCIAD1 OGA OGDH OGDHL OGT OLA1 OLFM1 OLFM3 OMG OPA1 OPALIN OPCML OPTN ORM1 OSBP OSBPL8 OTUB1 OXCT1 OXR1 P4HB PA2G4 PABPC1 PACSIN1 PACSIN2 PADI2 PAFAH1B1 PAFAH1B3 PAICS PAK1 PALM PALM2AKAP2 PARK7 PBXIP1 PC PCBP1 PCCA PCCB PCDH1 PCDH9 PCLO PCMT1 PCSK1N PCYOX1 PCYT2 PDCD6 PDCD6IP PDE1A PDE1B PDE2A PDHA1 PDHB PDHX PDIA3 PDIA4 PDIA6 PDK2 PDK3 PDP1 PDXK PDXP PEA15 PEBP1 PEX14 PFDN1 PFDN2 PFDN5 PFKL PFKM PFKP PFN1 PFN2 PGAM1 PGAM5 PGD PGK1 PGLS PGM1 PGM2L1 PGRMC1 PGRMC2 PHACTR1 PHB1 PHB2 PHF24 PHGDH PHYHIP PHYHIPL PI4KA PIK3C3 PIN1 PIP4K2A PIP4K2B PIP5K1C PITHD1 PITPNA PITPNM1 PITRM1 PKM PKP4 PLCB1 PLD3 PLEC PLEKHA1 PLEKHB1 PLG PLIN3 PLP1 PLPBP PLPP3 PLS3 PLXNA1 PLXNB2 PMP2 PMPCA PMPCB PNPLA6 PON2 POR PPA1 PPA2 PPFIA2 PPFIA3 PPIA PPIB PPID PPIF PPM1H PPME1 PPP1CB PPP1R12A PPP1R7 PPP1R9B PPP2CB PPP2R1A PPP2R2A PPP2R5D PPP3CA PPP5C PPT1 PRAF2 PRDX1 PRDX2 PRDX3 PRDX5 PRDX6 PREP PREPL PRKACB PRKAR1A PRKAR2A PRKAR2B PRKCA PRKCB PRKCE PRKCG PRKCSH PRKDC PRKRA PRNP PRPF19 PRPS1 PRRT2 PRRT3 PRXL2A PSAP PSAT1 PSD3 PSMA1 PSMA3 PSMA4 PSMA5 PSMA6 PSMA7 PSMB5 PSMB6 PSMB7 PSMC1 PSMC2 PSMC3 PSMC4 PSMC5 PSMC6 PSMD1 PSMD11 PSMD13 PSMD14 PSMD2 PSMD3 PSMD4 PSMD6 PSMD8 PSPC1 PTGDS PTGES2 PTK2 PTK2B PTPA PTPN11 PTPN23 PTPRA PTPRD PTPRN PTPRZ1 PURA PYGB QDPR RAB11B RAB14 RAB18 RAB2A RAB31 RAB3A RAB3GAP1 RAB3GAP2 RAB5A RAB5B RAB5C RAB6A RAB7A RAB9A RABEP1 RABGEF1 RABGGTA RAC1 RACK1 RALA RALB RAN RANBP1 RANGAP1 RAP1A RAP1GAP RAP1GAP2 RAP1GDS1 RAP2A RAPGEF4 RARS1 RASAL1 RASGRF2 RBBP4 RBMX RCN1 RCN2 RDH11 RDH13 RDX REEP5 RELCH RGS6 RGS7 RHEB RHOA RHOB RHOG RHOT1 RIDA RIMBP3 RIMS1 RMDN3 RMND1 RNF213 RNH1 ROCK2 ROGDI RPH3A RPL10 RPL10A RPL12 RPL13 RPL13A RPL14 RPL18 RPL22 RPL23 RPL23A RPL24 RPL27A RPL28 RPL29 RPL3 RPL30 RPL31 RPL32 RPL36 RPL4 RPL5 RPL6 RPL7 RPL7A RPL8 RPLP0 RPLP2 RPN1 RPS11 RPS12 RPS14 RPS15A RPS16 RPS18 RPS19 RPS2 RPS20 RPS21 RPS24 RPS25 RPS26 RPS28 RPS3 RPS3A RPS4X RPS6 RPS8 RPS9 RPSA RRAS2 RSU1 RTCB RTN1 RTN3 RTN4 RTRAF RUFY2 RUFY3 RUVBL1 RUVBL2 RYR2 S100A11 S100A13 S100A4 S100A6 S100A8 S100A9 SAA1 SAA2 SAA4 SACM1L SAFB SAMM50 SAR1A SARS1 SARS2 SBDS SBF1 SCAI SCAMP1 SCAMP3 SCAMP5 SCCPDH SCG2 SCN2A SCO1 SCRN1 SDHA SDHB SDR39U1 SEC13 SEC22B SEC23A SEC31A SELENBP1 SEPTIN11 SEPTIN2 SEPTIN3 SEPTIN5 SEPTIN7 SEPTIN8 SEPTIN9 SERPINA1 SERPINA3 SERPINB1 SERPINC1 SERPINF1 SERPING1 SEZ6L2 SF3B3 SFPQ SFXN1 SFXN3 SGIP1 SGTB SH3BGRL SH3BGRL3 SH3GL1 SH3GL2 SH3GL3 SH3GLB1 SH3GLB2 SH3KBP1 SHANK2 SHANK3 SHTN1 SIRPA SIRT2 SIRT5 SKP1 SLC12A2 SLC12A5 SLC17A7 SLC1A2 SLC1A3 SLC1A4 SLC25A1 SLC25A11 SLC25A12 SLC25A22 SLC25A25 SLC25A3 SLC25A4 SLC25A46 SLC2A1 SLC2A3 SLC30A1 SLC30A3 SLC32A1 SLC3A2 SLC44A1 SLC44A2 SLC4A1 SLC4A8 SLC6A1 SLC6A17 SLC7A5 SLC8A1 SLC8A2 SLC9A6 SLIRP SLK SMARCC2 SNAP25 SNAP91 SNCA SNCB SNCG SND1 SNPH SNRNP200 SNTA1 SNU13 SNX1 SNX2 SNX27 SNX3 SNX30 SNX4 SOD1 SOD2 SORBS1 SORBS2 SORT1 SPARCL1 SPCS3 SPP1 SPTA1 SPTAN1 SPTB SPTBN1 SPTBN2 SPTBN4 SQSTM1 SRC SRCIN1 SRGAP2 SRGAP3 SRI SRP54 SRP68 SRP9 SRPK2 SRSF1 SRSF3 SSB SSBP1 STAM STAT1 STIP1 STMN1 STOM STOML2 STRAP STUB1 STX12 STX1A STX1B STX4 STX7 STXBP1 STXBP3 STXBP5 STXBP6 SUB1 SUCLA2 SUCLG1 SUCLG2 SV2A SV2B SVIP SVOP SYN1 SYN2 SYN3 SYNE1 SYNGAP1 SYNGR1 SYNGR3 SYNJ1 SYNJ2BP SYNPO SYNPR SYP SYT1 SYT12 SYT7 TACC1 TAGLN2 TAGLN3 TALDO1 TAOK1 TARDBP TARS1 TAX1BP1 TBC1D17 TBC1D24 TBCA TBCB TBCC TCP1 TESC TF TFAM TFG TGM2 THBS1 THY1 TIMCC TIMM10 TIMM44 TIMM50 TIMM9 TIMP1 TINAGL1 TIPRL TJP1 TJP2 TKFC TKT TLN1 TLN2 TMED10 TMED7 TMEM205 TMEM65 TMOD1 TMOD2 TMT1A TMX3 TMX4 TNPO1 TNR TOLLIP TOM1L2 TOMM70 TOP1 TPD52 TPD52L2 TPI1 TPM3 TPP2 TPPP TPPP3 TPT1 TRAP1 TRIM2 TRIM3 TRIO TRPV2 TSC2 TSC22D1 TSPAN7 TTC7B TTR TTYH1 TUBA4A TUBB4A TUFM TWF1 TXN TXNDC12 TXNDC5 TXNL1 UBA1 UBA6 UBE2D3 UBE2M UBE2N UBE2V2 UBQLN1 UBQLN2 UBR4 UBXN1 UBXN6 UCHL1 UCHL5 UGGT1 UGP2 UNC13A UQCRB UQCRC1 UQCRC2 UQCRFS1 UQCRH UQCRQ USO1 USP11 USP14 USP5 USP7 USP9X VAC14 VAMP1 VAPA VAPB VARS1 VAT1 VBP1 VCAN VCP VDAC1 VDAC2 VDAC3 VGF VIM VPS13A VPS13C VPS26A VPS26B VPS29 VPS33B VPS35 VPS39 VPS4A VPS52 VSNL1 VTA1 VTN VWF WARS1 WASF1 WASF3 WASL WDFY1 WDR1 WDR37 WDR44 WDR47 WDR48 WDR7 XPNPEP1 XPO1 XRCC5 XRCC6 YARS1 YKT6 YWHAB YWHAE YWHAG YWHAH YWHAQ YWHAZ

Column: 41016_2021_241_MOESM2_ESM.xlsx-C_unchanged_proteins-Unnamed_1
Genes (1607): A1BG A2M AAK1 AARS1 ABAT ABHD16A ABLIM1 ABLIM2 ABR ACAA1 ACAA2 ACACA ACAD8 ACAD9 ACADSB ACADVL ACAN ACAT2 ACLY ACO2 ACOT1 ACOT13 ACOT7 ACOT9 ACP1 ACSL4 ACSL6 ACSS1 ACTG1 ACTN1 ACTR1A ACTR2 ACTR3 ACTR3B ADAM10 ADAM11 ADAM22 ADAM23 ADAR ADD1 ADD2 ADD3 ADGRL3 ADH5 AFG3L2 AGAP2 AGAP3 AGK AGL AGPAT3 AGRN AGT AHCY AHCYL1 AHNAK AHSA1 AHSG AIFM1 AIP AK1 AK3 AK4 AK5 AKAP12 AKAP5 AKR1A1 AKR1B1 AKR7A2 ALAD ALB ALDH1L1 ALDH2 ALDH4A1 ALDH5A1 ALDH6A1 ALDH7A1 ALDH9A1 ALDOA ALDOC AMBP ANK1 ANK2 ANK3 ANKFY1 ANKMY2 ANKS1B ANLN ANO10 ANP32E ANXA1 ANXA11 ANXA2 ANXA3 ANXA5 ANXA6 AP1G1 AP1M1 AP2A1 AP2A2 AP2B1 AP2M1 AP2S1 AP3B2 AP3D1 AP3M2 AP3S1 APMAP APOA1 APOA2 APOA4 APOB APOC3 APOD APOE APOH APOL2 APOO APP APPL1 AQP1 AQP4 ARCN1 ARF3 ARF4 ARF5 ARF6 ARFGAP1 ARFIP2 ARHGAP1 ARHGAP26 ARHGAP44 ARHGDIA ARHGEF2 ARHGEF7 ARL15 ARL6IP1 ARL8A ARMC1 ARMC10 ARPC1A ARPC2 ARPC4 ARPC5 ARPC5L ARRB1 ASAH1 ASRGL1 ATAD1 ATAD3A ATG9A ATIC ATL1 ATL2 ATP1A1 ATP1B1 ATP1B2 ATP2A2 ATP2B1 ATP2B2 ATP2B4 ATP5F1A ATP5F1B ATP5F1C ATP5F1D ATP5F1E ATP5ME ATP5MG ATP5MK ATP5PB ATP5PD ATP5PF ATP5PO ATP6AP1 ATP6V0A1 ATP6V0D1 ATP6V1A ATP6V1B2 ATP6V1C1 ATP6V1E1 ATP6V1F ATP8A1 ATP9A ATXN10 AUH AVL9 AZGP1 AZU1 BAG3 BAIAP2 BANF1 BASP1 BCAN BCAP31 BCAS1 BCAT1 BCKDHA BCKDHB BCKDK BDH1 BDH2 BIN1 BLVRA BLVRB BMERB1 BPGM BPNT1 BRK1 BSG BSN C1QB C1QBP C1QC C2CD2L C3 C4A C4BPA C9 CA1 CA2 CA4 CACNA1E CACNA2D1 CACNG3 CACYBP CADM1 CADM2 CADM3 CADM4 CADPS CALCOCO1 CALM1 CALR CALU CAMK1 CAMK1D CAMK2A CAMK2B CAMK2D CAMK4 CAMKK1 CAMKK2 CAMKV CAMSAP3 CAND1 CANX CAP1 CAP2 CAPG CAPN2 CAPNS1 CAPRIN1 CAPZA1 CAPZA2 CAPZB CARNS1 CARS1 CASK CASKIN1 CAT CAVIN1 CBR1 CCAR2 CCDC6 CCNY CCT2 CCT3 CCT4 CCT5 CCT6A CCT7 CCT8 CD200 CD44 CD47 CD59 CD81 CD9 CDC37 CDC42 CDC42BPB CDC50A CDH13 CDH2 CDIPT CDK5 CDK5RAP3 CDS2 CEND1 CEP170B CFB CFH CFL1 CFL2 CHCHD3 CHCHD6 CHL1 CHMP1A CHMP1B CHMP2A CHMP4B CHMP5 CHORDC1 CISD2 CIT CKAP4 CKAP5 CKB CKMT1A CLASP2 CLDN11 CLIC4 CLIP2 CLSTN1 CLTA CLTB CLVS2 CMAS CMPK1 CNDP2 CNP CNPY2 CNRIP1 CNTN1 CNTN2 CNTNAP1 CNTNAP2 COA3 COA6 COL4A1 COL4A2 COL6A1 COMT COPA COPB1 COPS2 COPS3 COPS4 COPS5 COPS7A COPS8 COQ5 COQ9 CORO1A CORO1C CORO2B COTL1 COX4I1 COX5A COX5B COX6B1 COX6C COX7A2 COX7A2L COX7C COXFA4 CP CPE CPLX1 CPLX2 CPNE3 CPNE4 CPNE5 CPNE6 CPNE7 CRAT CRELD1 CRIP2 CRKL CRMP1 CRTAC1 CRYAB CRYL1 CRYM CRYZ CS CSE1L CSNK2A1 CSNK2A2 CSNK2B CSPG5 CSRP1 CST3 CTBP1 CTNNA2 CTNNB1 CTNND1 CTNND2 CTSB CTSD CTSG CTTN CUL3 CUL5 CXADR CYB5A CYB5R1 CYB5R3 CYC1 CYFIP2 CYRIA CYRIB DAAM2 DAB2IP DARS1 DBN1 DBNL DBT DCLK1 DCLK2 DCTN1 DCTN2 DCTN3 DCTN4 DCTN6 DCUN1D1 DCXR DDAH1 DDAH2 DDB1 DDX1 DDX17 DECR1 DEFA1 DGKB DGLUCY DHRS7 DHX30 DHX9 DIABLO DIRAS1 DIRAS2 DKK3 DLAT DLD DLG1 DLG2 DLG4 DLGAP1 DLGAP3 DLST DMD DMTN DMXL2 DNAJA1 DNAJA2 DNAJA3 DNAJB2 DNAJB4 DNAJB6 DNAJC11 DNAJC6 DNM1 DNM1L DPP10 DPP6 DPYSL2 DPYSL3 DPYSL4 DPYSL5 DST DSTN DUSP3 DUT DYNC1H1 DYNC1I1 DYNC1I2 DYNC1LI1 DYNC1LI2 DYNLL1 DYNLL2 ECH1 ECHDC1 ECI2 EEA1 EEF1B2 EEF1D EEF1G EEF2 EFHD2 EFR3B EHD3 EIF1AY EIF2S1 EIF2S2 EIF2S3 EIF3A EIF3B EIF3C EIF3E EIF3F EIF3I EIF3J EIF4A2 EIF5 ELANE ELAVL1 ELMO1 ELOB ELOC EMC1 EML2 ENDOD1 ENO1 ENO2 ENO3 ENOPH1 ENPP6 EPB41L1 EPB41L2 EPB41L3 EPB42 EPHB2 EPHX1 EPN1 EPRS1 ERC2 ERLIN2 ERMN ERP29 ESD ESYT1 ESYT2 ETFA ETFB ETFDH EXOC4 EXOC5 EXOC8 EZR F2 FABP3 FABP5 FAHD2A FAM120A FAM177A1 FAM3C FARSA FARSB FASN FBXO2 FBXO41 FDPS FECH FERMT2 FGA FGB FGG FH FHL1 FIBP FKBP1A FKBP3 FKBP4 FKBP8 FLII FLOT1 FLOT2 FMNL2 FN1 FN3K FRRS1L FSCN1 FSD1 FTH1 FTL FUBP1 FXYD6 FXYD7 G6PD GABBR1 GABBR2 GABRA1 GABRB2 GABRG2 GAK GANAB GAPDH GARS1 GAS7 GC GDA GDAP1 GDI1 GDI2 GDPD1 GET3 GFAP GGCT GGT5 GGT7 GIPC1 GIT1 GJA1 GLG1 GLIPR2 GLO1 GLOD4 GLRX3 GLRX5 GLS GLUD1 GLUL GMFB GNA13 GNAI1 GNAO1 GNAQ GNAS GNAZ GNB1 GNB5 GNG12 GNG2 GNG3 GNG4 GNG5 GNG7 GNL1 GOT1 GOT2 GPD1 GPD1L GPD2 GPHN GPI GPM6A GPM6B GPR158 GPR37L1 GPRC5B GPRIN1 GPX1 GPX4 GRB2 GRHPR GRIA2 GRIA3 GRIN1 GRIPAP1 GRK2 GRM2 GRM3 GRPEL1 GSK3A GSN GSR GSS GSTK1 GSTM3 GSTO1 GSTP1 GSTZ1 GUCY1A2 GUK1 H1-0 H1-4 H2AC6 H2AZ1 H2BC12L H2BC26 H3-3A H4C1 HACD3 HADH HADHA HADHB HAGH HAPLN1 HAPLN2 HBB HBG2 HDAC11 HDGF HEBP1 HEPACAM HGS HIBADH HINT1 HINT2 HINT3 HIP1 HIP1R HK1 HNRNPA1 HNRNPA2B1 HNRNPA3 HNRNPC HNRNPD HNRNPH2 HNRNPH3 HNRNPK HNRNPL HNRNPM HNRNPR HNRNPU HNRNPUL2 HOMER1 HP HP1BP3 HPRT1 HPX HSBP1 HSD17B10 HSD17B11 HSD17B12 HSD17B4 HSDL2 HSP90AA1 HSP90B1 HSPA12A HSPA2 HSPA4 HSPA4L HSPA5 HSPA8 HSPA9 HSPB1 HSPG2 HSPH1 HTT HYOU1 IARS1 IARS2 ICAM5 IDH2 IDH3A IDH3B IDH3G IGBP1 IGSF21 IGSF8 IGSF9B ILF3 IMMT IMPA1 INA INF2 INPP4A IPO5 IQSEC1 IQSEC2 IRGQ ISCA2 ISCU IST1 ITFG1 ITGB1 ITIH1 ITIH2 ITIH4 ITPKA ITPR1 IVD JAM3 KARS1 KBTBD11 KCNA2 KCNAB2 KCNMA1 KCTD16 KCTD8 KHSRP KIAA0513 KIAA1217 KIAA1549L KIF1A KIF21A KIF2A KIF5C KLC1 KLC2 KNG1 KPNB1 KRT1 KRT10 KRT9 KTN1 L1CAM LAMA2 LAMB2 LAMC1 LAMP1 LAMTOR2 LANCL1 LANCL2 LAP3 LARS1 LASP1 LBP LETM1 LGALS1 LGALS3BP LGI1 LGI3 LINGO1 LLGL1 LMNA LMNB1 LMNB2 LNPK LONP1 LRFN2 LRP1 LRPAP1 LRPPRC LRRC40 LRRC47 LRSAM1 LSAMP LTA4H LTF LUC7L2 LY6H LYZ MACROH2A1 MADD MAG MAOA MAOB MAP1A MAP1B MAP1LC3A MAP1S MAP2 MAP2K1 MAP3K5 MAP4 MAP6 MAPK1 MAPK8IP3 MAPRE1 MAPRE2 MAPRE3 MARCKS MARCKSL1 MARS1 MAT2A MATR3 MBLAC2 MBP MCAM MCU MDH1 MDH2 ME2 ME3 MECP2 MECR MFN2 MGST3 MICAL3 MLC1 MLEC MLF2 MOB4 MOBP MOG MPO MPP1 MPP2 MPST MRAS MRPL12 MSN MT-CO2 MT3 MTARC2 MTCH1 MTCH2 MTCL3 MTDH MTFR1L MTHFD1 MTMR1 MTPN MVP MYEF2 MYH14 MYH9 MYL12B MYL6 MYO18A MYO1D MYO6 NADK2 NAGK NAMPT NAP1L1 NAP1L4 NAP1L5 NAPA NAPB NAXE NBEA NCALD NCAM1 NCAM2 NCAN NCDN NCEH1 NCKAP1 NCKIPSD NDRG1 NDRG2 NDRG3 NDRG4 NDUFA10 NDUFA11 NDUFA12 NDUFA13 NDUFA2 NDUFA5 NDUFA6 NDUFA8 NDUFA9 NDUFB10 NDUFB11 NDUFB4 NDUFB5 NDUFB6 NDUFB7 NDUFB8 NDUFB9 NDUFC2 NDUFS1 NDUFS2 NDUFS3 NDUFS4 NDUFS5 NDUFS7 NDUFS8 NDUFV1 NDUFV2 NECAB2 NECAP1 NEFL NEFM NEGR1 NF1 NFASC NFS1 NHERF1 NID1 NID2 NIPSNAP1 NIPSNAP2 NME1 NME3 NNT NONO NPEPPS NPM1 NPTN NPTX1 NPTX2 NPTXR NRCAM NRGN NRN1 NRXN1 NRXN3 NSDHL NSF NSFL1C NTM NUBPL NUCB1 NUCLEOLIN NUDT2 NUDT3 NUMA1 NUMBL NUTF2 OAT OCIAD1 OGA OGDH OGDHL OGT OLA1 OLFM1 OLFM3 OMG OPA1 OPALIN OPCML OPTN ORM1 OSBP OSBPL8 OTUB1 OXCT1 OXR1 P4HB PA2G4 PACSIN1 PACSIN2 PADI2 PAFAH1B1 PAFAH1B3 PAICS PAK1 PALM PALM2AKAP2 PARK7 PBXIP1 PC PCCA PCCB PCDH1 PCLO PCMT1 PCSK1N PCYOX1 PCYT2 PDCD6 PDCD6IP PDE1A PDE1B PDE2A PDHA1 PDHB PDHX PDIA3 PDIA4 PDIA6 PDK2 PDK3 PDP1 PDXK PDXP PEA15 PEBP1 PEX14 PFDN1 PFDN2 PFDN5 PFKL PFKM PFKP PFN1 PFN2 PGAM1 PGAM5 PGD PGK1 PGLS PGM1 PGM2L1 PGRMC1 PGRMC2 PHACTR1 PHB1 PHB2 PHF24 PHGDH PHYHIP PHYHIPL PI4KA PIK3C3 PIN1 PIP4K2A PIP4K2B PIP5K1C PITHD1 PITPNA PITPNM1 PITRM1 PKM PKP4 PLCB1 PLD3 PLEC PLEKHA1 PLEKHB1 PLG PLIN3 PLP1 PLPBP PLPP3 PLS3 PLXNA1 PLXNB2 PMP2 PMPCA PMPCB PNPLA6 PON2 POR PPA1 PPA2 PPFIA2 PPFIA3 PPIA PPIB PPIF PPM1H PPME1 PPP1CB PPP1R12A PPP1R7 PPP1R9B PPP2CB PPP2R1A PPP2R2A PPP2R5D PPP5C PPT1 PRAF2 PRDX1 PRDX2 PRDX3 PRDX5 PRDX6 PREP PREPL PRKACB PRKAR1A PRKAR2A PRKAR2B PRKCA PRKCB PRKCE PRKCG PRKCSH PRKDC PRKRA PRNP PRPF19 PRPS1 PRRT2 PRRT3 PRXL2A PSAP PSAT1 PSD3 PSMA1 PSMA3 PSMA4 PSMA5 PSMA6 PSMA7 PSMB5 PSMB6 PSMB7 PSMC1 PSMC2 PSMC3 PSMC4 PSMC5 PSMC6 PSMD1 PSMD13 PSMD14 PSMD2 PSMD3 PSMD4 PSMD6 PSMD8 PSPC1 PTGDS PTGES2 PTK2 PTK2B PTPA PTPN11 PTPN23 PTPRA PTPRD PTPRN PURA PYGB QDPR RAB11B RAB14 RAB18 RAB2A RAB31 RAB3A RAB3GAP1 RAB3GAP2 RAB5A RAB5B RAB5C RAB6A RAB7A RAB9A RABEP1 RABGEF1 RABGGTA RAC1 RACK1 RALB RAN RANBP1 RANGAP1 RAP1A RAP1GAP RAP1GAP2 RAP1GDS1 RAP2A RAPGEF4 RARS1 RASAL1 RASGRF2 RBMX RCN1 RCN2 RDH11 RDH13 RDX REEP5 RELCH RGS6 RGS7 RHEB RHOB RHOG RHOT1 RIDA RIMBP3 RIMS1 RMDN3 RMND1 RNF213 RNH1 ROCK2 ROGDI RPH3A RPL10 RPL10A RPL12 RPL13 RPL13A RPL14 RPL18 RPL22 RPL23 RPL23A RPL24 RPL27A RPL28 RPL29 RPL3 RPL30 RPL31 RPL32 RPL36 RPL4 RPL5 RPL6 RPL7 RPL7A RPL8 RPLP0 RPLP2 RPN1 RPS11 RPS12 RPS14 RPS15A RPS16 RPS18 RPS19 RPS2 RPS20 RPS21 RPS24 RPS25 RPS26 RPS28 RPS3 RPS3A RPS4X RPS6 RPS8 RPS9 RPSA RRAS2 RTCB RTN1 RTN3 RTN4 RTRAF RUFY2 RUFY3 RUVBL2 RYR2 S100A11 S100A13 S100A6 S100A8 S100A9 SAA1 SAA4 SACM1L SAFB SAMM50 SAR1A SARS1 SARS2 SBDS SBF1 SCAI SCAMP1 SCAMP3 SCAMP5 SCCPDH SCG2 SCN2A SCO1 SCRN1 SDHA SDHB SDR39U1 SEC13 SEC22B SEC23A SELENBP1 SEPTIN11 SEPTIN2 SEPTIN3 SEPTIN8 SEPTIN9 SERPINA1 SERPINA3 SERPINB1 SERPINC1 SERPINF1 SERPING1 SEZ6L2 SF3B3 SFPQ SFXN1 SFXN3 SGIP1 SGTB SH3BGRL SH3BGRL3 SH3GL1 SH3GL2 SH3GL3 SH3GLB1 SH3GLB2 SH3KBP1 SHANK2 SHANK3 SHTN1 SIRPA SIRT2 SIRT5 SKP1 SLC12A2 SLC12A5 SLC17A7 SLC1A2 SLC1A3 SLC1A4 SLC25A1 SLC25A11 SLC25A12 SLC25A22 SLC25A25 SLC25A3 SLC25A4 SLC25A46 SLC2A1 SLC2A3 SLC30A1 SLC30A3 SLC32A1 SLC3A2 SLC44A1 SLC44A2 SLC4A1 SLC4A8 SLC6A1 SLC6A17 SLC7A5 SLC8A1 SLC8A2 SLC9A6 SLIRP SLK SMARCC2 SNAP25 SNAP91 SNCA SND1 SNPH SNRNP200 SNTA1 SNU13 SNX1 SNX2 SNX27 SNX3 SNX30 SNX4 SOD1 SOD2 SORBS1 SORBS2 SORT1 SPARCL1 SPCS3 SPP1 SPTA1 SPTAN1 SPTB SPTBN1 SPTBN2 SPTBN4 SQSTM1 SRC SRCIN1 SRGAP2 SRGAP3 SRI SRP54 SRP68 SRP9 SRPK2 SRSF1 SRSF3 SSBP1 STAM STAT1 STIP1 STOML2 STRAP STUB1 STX12 STX1A STX1B STX4 STX7 STXBP1 STXBP3 STXBP5 STXBP6 SUB1 SUCLA2 SUCLG2 SV2A SV2B SVIP SVOP SYN1 SYN2 SYN3 SYNE1 SYNGAP1 SYNGR1 SYNGR3 SYNJ1 SYNJ2BP SYNPO SYNPR SYP SYT1 SYT12 SYT7 TACC1 TAGLN2 TAGLN3 TALDO1 TAOK1 TARDBP TARS1 TBC1D17 TBC1D24 TBCA TBCB TCP1 TESC TF TFAM TFG THBS1 THY1 TIMM10 TIMM44 TIMM50 TIMM9 TIMP1 TINAGL1 TIPRL TJP1 TJP2 TKFC TKT TLN2 TMED10 TMED7 TMEM205 TMEM65 TMOD1 TMT1A TMX3 TMX4 TNPO1 TNR TOLLIP TOM1L2 TOMM70 TOP1 TPD52 TPD52L2 TPI1 TPM3 TPP2 TPPP TPPP3 TPT1 TRAP1 TRIM2 TRIM3 TRIO TRPV2 TSC2 TSC22D1 TSPAN7 TTC7B TTR TTYH1 TUBA4A TUBB4A TUFM TXN TXNDC12 TXNDC5 TXNL1 UBA1 UBA6 UBE2D3 UBE2M UBE2N UBE2V2 UBQLN1 UBQLN2 UBR4 UBXN1 UBXN6 UCHL1 UCHL5 UGGT1 UGP2 UNC13A UQCRB UQCRC1 UQCRC2 UQCRFS1 UQCRH UQCRQ USO1 USP11 USP14 USP5 USP7 USP9X VAC14 VAMP1 VAPB VARS1 VAT1 VBP1 VCAN VCP VDAC1 VDAC2 VDAC3 VGF VIM VPS13A VPS13C VPS26B VPS29 VPS33B VPS35 VPS39 VPS4A VPS52 VSNL1 VTA1 WARS1 WASF1 WASF3 WASL WDFY1 WDR1 WDR37 WDR44 WDR47 WDR48 WDR7 XPNPEP1 XPO1 XRCC5 XRCC6 YKT6 YWHAB YWHAE YWHAG YWHAH YWHAQ YWHAZ

Column: 41016_2021_241_MOESM2_ESM.xlsx-D_Differentially_expressed_prot-Unnamed_1
Genes (89): ACAT1 ALCAM ANXA7 APEH ARL6IP5 ARL8B ASTN1 ATCAY ATP5IF1 ATP6V1D ATP6V1G2 ATP6V1H C2CD5 CAPN1 CISD1 CLTC CLU COPG1 CRP DDX39B DIP2B ECHS1 EDC4 EEF1A1 EFTUD2 EIF5A EPDR1 EPS15L1 ERP44 FBXL16 FLNA GAD2 GAP43 GATD3 HBA1 HMOX2 HSPD1 HSPE1 HYCC2 ITGB8 KGD4 LDHB LRG1 LRRC57 MACF1 MAPT MCCC2 MMUT MYO5A NAPG NDUFA7 NDUFB3 NDUFS6 NIT2 PABPC1 PCBP1 PCDH9 PPID PPP3CA PSMD11 PTPRZ1 RALA RBBP4 RHOA RSU1 RUVBL1 S100A4 SAA2 SEC31A SEPTIN5 SEPTIN7 SNCB SNCG SSB STMN1 STOM SUCLG1 TAX1BP1 TBCC TGM2 TIMCC TLN1 TMOD2 TWF1 VAPA VPS26A VTN VWF YARS1

Column: 41016_2021_241_MOESM2_ESM.xlsx-E_up-regulated_and_down-regulat-Unnamed_1; 41016_2021_241_MOESM2_ESM.xlsx-E_up-regulated_and_down-regulat-Unnamed_3
Genes (28): ASTN1 ATP5IF1 CISD1 CLU CRP EDC4 EPDR1 GAP43 HBA1 HSPE1 KGD4 LDHB LRG1 MAPT NDUFA7 NDUFS6 NIT2 RALA S100A4 SAA2 SNCB SNCG SSB STMN1 STOM TGM2 VTN VWF
